Gene lists read by software from the paper's tables and supplementary files (Rummagene). Names were converted to human gene symbols, whatever the organism studied; row order is not kept.

Genes (7): EGR3 ESR1 GREB1 PDZK1 PGR TBP TFF1
Column: 41388_2022_2483_MOESM3_ESM.docx-4-Primers_Used_For_RT-qPCR
Caption: Supplementary Information

Paper: PMC7613769
